Paper: PMC8653641
Source: Rummagene, which extracts columns of genes from supplementary tables. Genes are given as human symbols even where the study used another organism, and not in the table's order.

Column: ijpr-20-324.nxml--Unnamed_0
Genes (11): HRK, MCL1, BBC3, BIK, BCL2L11, BOK, BMF, BAD, BAX, PMAIP1, BCL2L2
